Source: Rummagene, which extracts columns of genes from supplementary tables. Genes are given as human symbols even where the study used another organism, and not in the table's order.

Genes (16): ADAM9, BCL2, BCL2L11, CHD5, FASTK, GATA3, ITGA5, NOVA1, PIM1, PRDX3, PTBP3, SLC35B2, TP53, TSPAN17, UHRF1, ZBTB20
Column: fcell-09-792185.nxml--miRNAs
Caption: et al., 2017. Apoptosis-related miRNAs in brain tumors and their expression were summarized in **Table 1**  Apoptosis-related miRNAs in brain tumorsmiRNA-29c-3pBcl2-MCL1BIMPIM1ROD1P53Bcl2CHD5GATA3Mirna-34a-3pNOVA1TSPAN17UHRF1Notch1PRDX3BCL2ZBTB20ADAM9PAPST1DVMT1ITGA5Nrg1FASTK

Paper: PMC8801811
